Gene lists read by software from the paper's tables and supplementary files (Rummagene). Names were converted to human gene symbols, whatever the organism studied; row order is not kept.

Genes (270): ABCD2 ABHD1 ACSL6 ADCY7 ADO ADRA1B AK3 AMT AOC2 AP1B1 APEH ARAP3 ASCC2 ASIC2 ASTN2 ATG4D ATP6V0A1 ATP6V1G3 ATRIP BACH2 BECN1 BOD1 BRD7 BSN C1orf116 C1orf53 C6 C7 CABP7 CAMKV CARD9 CAVIN1 CCDC116 CCDC121 CCDC157 CCDC51 CCDC88B CCL1 CCL11 CCL13 CCL2 CCL7 CCL8 CCNI2 CCR6 CCT6B CD274 CDC37L1 CDKN2D CEBPA CELSR3 CEP43 CEP76 CGREF1 CHRNG CHSY3 CISD1 CLN3 CPEB4 CUL2 CYLD DENND1B DGKD DHX58 DNAJC15 DNAJC7 DNLZ DYNLT5 DYRK3 EIF2D EIF3C EIF3CL EIF4E2 ENTR1 EPSTI1 ERAP1 ERAP2 FADS1 FADS2 FAM50B FCAMR FCMR FGF1 FIGNL1 FUT2 GALC GBA1 GDF9 GHDC GIGYF2 GLRX GNAT1 GNPDA1 GON4L GPN1 GPR65 GPX1 GPX3 GSDMA GSDMB HCRT HSPB9 ICAM1 ICAM4 ICAM5 IKZF1 IKZF3 IL10 IL18R1 IL18RAP IL19 IL23R IL24 IL27 IL33 IL33R IL4 IL5 INAVA INPP5D INPP5E INSL5 INSL6 IPMK IRF1 IRGM JAK2 KAT2A KCNH4 KCNJ13 KIF3A KRI1 KRTCAP3 LEAP2 LIF LIG3 LNPEP LRRK2 LSMEM2 MAP3K7 MAPKAPK3 MST1 MTFP1 MTMR3 MUC19 MYC NCKIPSD NDFIP1 NEFH NEK7 NF2 NFATC2IP NGEF NIPSNAP1 NKD1 NKIRAS2 NKX2-3 NOD2 NPIPB6 NPIPB8 NRBP1 NSMCE2 NTN5 ORMDL3 OSM PAPOLG PATZ1 PCDH12 PDE4A PDZRN4 PER3 PFKFB2 PGAP3 PIGR PLCL1 PLCXD3 PLGRKT PREB PSMC3IP PSMD3 PSME3 PTGER4 PTPN2 RAD50 RASIP1 RBM5 RBM6 REDIC1 REL RFPL1 RFX8 RIC1 RIOK2 RLN1 RNASET2 RNF123 RNF14 RNF215 RPS6KA2 RSBN1 RUSC1 SBK1 SEC16A SEH1L SF3A1 SGF29 SH2B1 SLC22A4 SLC22A5 SLC25A28 SLC2A13 SLC35D1 SLFN12L SMAD3 SNAPC4 SNORC SOWAHA SP100 SPATA7 SPMIP7 SPNS1 SPRY4 SQLE STAT5A STAT5B STMN3 SULT1A1 SULT1A2 SYT11 TAB1 TBC1D10A THADA THBS3 THOC5 TIGD1 TMA7 TMEM258 TNFRSF6B TNFSF11 TNFSF15 TNFSF18 TNFSF4 TREX1 TRPM8 TTC1 TTC33 TUBB6 TUFM TYK2 UBA7 UBE2D1 UBE2J1 UBE2L3 UGT1A1 UQCR10 UQCRQ USP19 USP4 USP40 WASHC5 WDR6 YDJC YOD1 ZFP36L2 ZMAT5 ZNF512 ZNF589 ZNF830 ZPBP ZPBP2
Column: 41467_2017_1261_MOESM14_ESM.xlsx-Supplementary_Data_11-Unnamed_1
Caption: (12 genes had both deleterious coding SNPs and eQTLs; Table 2 and Supplementary Data **11**)  Supplementary Data 11

Genes (271): ABCD2 ABHD1 ACSL6 ADCY7 ADO ADRA1B AK3 AMT AOC2 AP1B1 APEH ARAP3 ASCC2 ASIC2 ASTN2 ATG4D ATP6V0A1 ATP6V1G3 ATRIP BACH2 BECN1 BOD1 BRD7 BSN C1orf116 C1orf53 C6 C7 CABP7 CAMKV CARD9 CAVIN1 CCDC116 CCDC121 CCDC157 CCDC51 CCDC88B CCL1 CCL11 CCL13 CCL2 CCL7 CCL8 CCNI2 CCR6 CCT6B CD274 CDC37L1 CDKN2D CEBPA CELSR3 CEP43 CEP76 CGREF1 CHRNG CHSY3 CISD1 CLN3 CPEB4 CUL2 CYLD DENND1B DGKD DHX58 DNAJC15 DNAJC7 DNLZ DYNLT5 DYRK3 EIF2D EIF3C EIF3CL EIF4E2 ENTR1 EPSTI1 ERAP1 ERAP2 FADS1 FADS2 FAM50B FCAMR FCMR FGF1 FIGNL1 FNDC3A FUT2 GALC GBA1 GDF9 GHDC GIGYF2 GLRX GNAT1 GNPDA1 GON4L GPN1 GPR65 GPX1 GPX3 GSDMA GSDMB HCRT HSPB9 ICAM1 ICAM4 ICAM5 IKZF1 IKZF3 IL10 IL18R1 IL18RAP IL19 IL23R IL24 IL27 IL33 IL33R IL4 IL5 INAVA INPP5D INPP5E INSL5 INSL6 IPMK IRF1 IRGM JAK2 KAT2A KCNH4 KCNJ13 KIF3A KRI1 KRTCAP3 LEAP2 LIF LIG3 LNPEP LRRK2 LSMEM2 MAP3K7 MAPKAPK3 MST1 MTFP1 MTMR3 MUC19 MYC NCKIPSD NDFIP1 NEFH NEK7 NF2 NFATC2IP NGEF NIPSNAP1 NKD1 NKIRAS2 NKX2-3 NOD2 NPIPB6 NPIPB8 NRBP1 NSMCE2 NTN5 ORMDL3 OSM PAPOLG PATZ1 PCDH12 PDE4A PDZRN4 PER3 PFKFB2 PGAP3 PIGR PLCL1 PLCXD3 PLGRKT PREB PSMC3IP PSMD3 PSME3 PTGER4 PTPN2 RAD50 RASIP1 RBM5 RBM6 REDIC1 REL RFPL1 RFX8 RIC1 RIOK2 RLN1 RNASET2 RNF123 RNF14 RNF215 RPS6KA2 RSBN1 RUSC1 SBK1 SEC16A SEH1L SF3A1 SGF29 SH2B1 SLC22A4 SLC22A5 SLC25A28 SLC2A13 SLC35D1 SLFN12L SMAD3 SNAPC4 SNORC SOWAHA SP100 SPATA7 SPMIP7 SPNS1 SPRY4 SQLE STAT5A STAT5B STMN3 SULT1A1 SULT1A2 SYT11 TAB1 TBC1D10A THADA THBS3 THOC5 TIGD1 TMA7 TMEM258 TNFRSF6B TNFSF11 TNFSF15 TNFSF18 TNFSF4 TREX1 TRPM8 TTC1 TTC33 TUBB6 TUFM TYK2 UBA7 UBE2D1 UBE2J1 UBE2L3 UGT1A8 UQCR10 UQCRQ USP19 USP4 USP40 WASHC5 WDR6 YDJC YOD1 ZFP36L2 ZMAT5 ZNF512 ZNF589 ZNF830 ZPBP ZPBP2
Column: 41467_2017_1261_MOESM14_ESM.xlsx-Supplementary_Data_11-Unnamed_3
Caption: (12 genes had both deleterious coding SNPs and eQTLs; Table 2 and Supplementary Data **11**)  Supplementary Data 11

Genes (112): ACTR5 ADAMTS15 ADAMTS8 ADAMTSL3 AKR1B1 ALAS1 APOBEC3G ARL3 ARL6IP4 ARMC2 ARTN ATPAF2 BCL11A BOLL CACNA1C CD46 CENPT CEP57L1 CHRNA2 CHRNA3 CHRNA5 CILP2 CNNM2 CNTN4 COA8 CSDC2 CYP17A1 CYP2D6 DMAP1 DNAH1 DNAH10 DPYD DRC3 EDC4 ELOVL3 ESRP2 FOXO3 FTCDNL1 GATAD2A GID4 GLYCTK GNL3 GRIN2A INO80E ITIH1 ITIH4 KDM4A KMT2E KMT5A L3MBTL2 LRP1 MAD1L1 MAPK3 MAU2 MRM2 MSL2 MYO15A NAGA NDUFA6 NEK4 NMB NMUR2 NRN1L NT5C2 NUTF2 OGFOD2 OTUD7B PBX4 PHETA2 PITPNM2 PLCB2 PLCL1 PLEKHO1 POLR3H PPM1M PRMT7 PRR12 PRRG2 PSKH1 PSMB10 PTGIS PTPRF RAI1 REEP2 RFT1 RFTN2 RWDD3 SBNO1 SEMA6C SESN1 SF3B1 SGSM3 SLC39A8 SMDT1 SNORC SNX19 SOX2 SPATS2L STAG1 STIMATE TEF THOC7 TM6SF2 TMTC1 TSNAXIP1 TYW5 VPS45 VSIG2 WBP1L WBP2NL YPEL3 ZBTB18
Column: 41467_2017_1261_MOESM21_ESM.xlsx-Supplementary_Data_18-Unnamed_1; 41467_2017_1261_MOESM21_ESM.xlsx-Sheet1-symbol; 41467_2017_1261_MOESM21_ESM.xlsx-Sheet1-HUGO
Caption: of these genes (six genes had both deleterious coding SNPs and eQTLs; Supplementary Data **18**)  Supplementary Data 18

Genes (113): ACTR5 ADAMTS15 ADAMTS8 ADAMTSL3 AKR1B1 ALAS1 APOBEC3G ARL3 ARL6IP4 ARMC2 ARTN ATPAF2 BCL11A BOLL CACNA1C CD46 CENPT CEP57L1 CHRNA2 CHRNA3 CHRNA5 CILP2 CNNM2 CNTN4 COA8 CSDC2 CYP17A1 CYP2D6 DMAP1 DNAH1 DNAH10 DPYD DRC3 EDC4 ELOVL3 ESRP2 FNDC3A FOXO3 FTCDNL1 GATAD2A GID4 GLYCTK GNL3 GRIN2A INO80E ITIH1 ITIH4 KDM4A KMT2E KMT5A L3MBTL2 LRP1 MAD1L1 MAPK3 MAU2 MRM2 MSL2 MYO15A NAGA NDUFA6 NEK4 NMB NMUR2 NRN1L NT5C2 NUTF2 OGFOD2 OTUD7B PBX4 PHETA2 PITPNM2 PLCB2 PLCL1 PLEKHO1 POLR3H PPM1M PRMT7 PRR12 PRRG2 PSKH1 PSMB10 PTGIS PTPRF RAI1 REEP2 RFT1 RFTN2 RWDD3 SBNO1 SEMA6C SESN1 SF3B1 SGSM3 SLC39A8 SMDT1 SNORC SNX19 SOX2 SPATS2L STAG1 STIMATE TEF THOC7 TM6SF2 TMTC1 TSNAXIP1 TYW5 VPS45 VSIG2 WBP1L WBP2NL YPEL3 ZBTB18
Column: 41467_2017_1261_MOESM21_ESM.xlsx-Supplementary_Data_18-Unnamed_3
Caption: of these genes (six genes had both deleterious coding SNPs and eQTLs; Supplementary Data **18**)  Supplementary Data 18

Genes (111): ACTR5 ADAMTS15 ADAMTS8 ADAMTSL3 AKR1B1 ALAS1 APOBEC3G ARL3 ARL6IP4 ARMC2 ARTN ATPAF2 BCL11A BOLL CACNA1C CD46 CENPT CEP57L1 CHRNA2 CHRNA3 CHRNA5 CILP2 CNNM2 CNTN4 COA8 CSDC2 CYP17A1 CYP2D6 DMAP1 DNAH1 DNAH10 DPYD DRC3 EDC4 ELOVL3 ESRP2 FOXO3 FTCDNL1 GATAD2A GID4 GLYCTK GNL3 GRIN2A INO80E ITIH1 ITIH4 KDM4A KMT2E KMT5A L3MBTL2 LRP1 MAD1L1 MAPK3 MAU2 MRM2 MSL2 MYO15A NAGA NDUFA6 NEK4 NMB NMUR2 NRN1L NT5C2 NUTF2 OGFOD2 PBX4 PHETA2 PITPNM2 PLCB2 PLCL1 PLEKHO1 POLR3H PPM1M PRMT7 PRR12 PRRG2 PSKH1 PSMB10 PTGIS PTPRF RAI1 REEP2 RFT1 RFTN2 RWDD3 SBNO1 SEMA6C SESN1 SF3B1 SGSM3 SLC39A8 SMDT1 SNORC SNX19 SOX2 SPATS2L STAG1 STIMATE TEF THOC7 TM6SF2 TMTC1 TSNAXIP1 TYW5 VPS45 VSIG2 WBP1L WBP2NL YPEL3 ZBTB18
Column: 41467_2017_1261_MOESM21_ESM.xlsx-Sheet1-ensg
Caption: of these genes (six genes had both deleterious coding SNPs and eQTLs; Supplementary Data **18**)  Supplementary Data 18

Genes (9): BOLL CENPT EDC4 MSL2 NRN1L NUTF2 PLCL1 RAI1 STAG1
Column: 41467_2017_1261_MOESM22_ESM.xlsx-Supplementary_Data_19-Unnamed_4
Caption: include 65 genes which were previously reported as candidates in the original study3, while **19**  Supplementary Data 19

Genes (11): ADAMTS8 AKR1B1 BCL11A CEP57L1 ELOVL3 FOXO3 KMT2E RWDD3 SGSM3 SOX2 ZBTB18
Column: 41467_2017_1261_MOESM22_ESM.xlsx-Supplementary_Data_19-Unnamed_5
Caption: include 65 genes which were previously reported as candidates in the original study3, while **19**  Supplementary Data 19

Genes (391): AAGAB ABITRAM ACADM ACCSL ACP2 ACSM1 ACSM3 ACSM5 ACTR1A ADCY3 ADCY9 ADM AGBL2 AGBL4 AHSG AKIP1 ALG14 ALKAL2 AMPD3 ANKDD1B ANKK1 ANKRD31 ANKS1A APOC2 APOC4 AQP2 AQP5 ARL14EP ARL3 ARMC2 ARMC5 AS3MT ASCL3 ASIC1 ASTN1 ASXL2 ATP12A ATP1B3 ATP2A1 ATXN2L ATXN7L2 BANK1 BCKDK BCL11A BCL2L10 BCL6B BDH2 BDNF BEND5 BLTP3A BNC2 BORCS7 BRINP1 BRINP2 C15orf61 C1QBP C1QTNF4 CABLES1 CABYR CADM1 CADM2 CALHM2 CAPNS2 CCDC146 CCDC171 CCDC62 CCDC8 CCP110 CD164 CDX2 CEBPG CELA1 CELF1 CENPE CENPO CEP128 CEP15 CEP57L1 CER1 CERT1 CES1 CES5A CFAP119 CFAP20DC CHD9 CIB4 CLEC19A CLN3 CLPTM1 CNNM2 CNOT6L CNTLN COX6A2 CPS1 CREBBP CRYGS CSTPP1 CTNNAL1 CYB561D1 CYP17A1 CYP19A1 DAPP1 DDIT4L DHX33 DIS3L DMRTA2 DMXL2 DNAJB11 DNAJB4 DNAJC27 DNASE1 DPYD DTX2 EFR3B EIF3C EIF3CL ELAVL4 ELP1 EMCN ENDOV EPS8L3 ERBB4 ERCC1 ETV5 EXT2 FAIM2 FAM180B FAM20B FAM47E-STBD1 FBRS FEM1B FETUB FHIT FKRP FNBP4 FOSB FOXG1 FOXO3 FSHB FTO FUBP1 GABRG1 GBE1 GCNT4 GDE1 GFM2 GIPC2 GIPR GLDN GLYATL3 GNAO1 GNB5 GP2 GPR12 GPRC5B GRM4 GRP GSTM1 GSTM2 GSTM3 GTF3A HEXB HHIP HIP1 HSD17B12 HSD17B14 HSD3B7 IFI44 IFI44L IFT38 IL17A IL27 ILRUN INA IP6K3 IPO9 IQCH IQCK IQGAP2 IRX3 IRX5 IRX6 ITGAM ITSN2 KAT8 KBTBD4 KCNA4 KCNK3 KCTD15 KIF18A KNOP1 KNTC1 LANCL1 LAT LIN7C LMOD1 LMX1B LNX2 LPA LPCAT2 LRP1B LRP4 LRRC3B LRRC53 LYSMD2 MADD MAP2K5 MAPK6 MC4R MDH1 MEFV METTL15 MFSD2B MICAL1 MIGA1 MIS12 MMP2 MPPED2 MT1B MT1F MT1G MT1H MT1X MTCH2 MTIF3 MYBPC3 NAA60 NAAA NAV1 NCOA1 NDUFS3 NEGR1 NFATC2IP NFXL1 NGLY1 NIPAL1 NLRP1 NPAS1 NPC1 NPIPB6 NPIPB7 NPIPB8 NPTX1 NRIP3 NSA2 NT5C2 NUDT3 NUP160 NUP88 NUPR1 OGA OR2C1 OXSM PACRG PACSIN1 PAPOLG PAPPA2 PDCD7 PDILT PHKG2 PHLDA3 PKHD1 PLPPR5 POC5 POLK POLR1D POM121C POMC POMZP3 PPIL6 PPM1N PPP1R15B PRKN PRR14 PRSS53 PSMC3 PTBP2 PTGFR PTPMT1 PTRHD1 QKI RABEP1 RAPSN RARB RBL2 RCC1L REV3L RIC3 RMC1 RNF40 RNPEP RPAIN RPEL1 RPGRIP1L RPL21 RPL27A RPTOR RSRC2 RTN2 SAE1 SBK1 SCG3 SCIMP SCUBE3 SECISBP2L SESN1 SFXN2 SGF29 SH2B1 SH3GL2 SHISA4 SKOR1 SLC16A11 SLC16A13 SLC35D4 SLC39A13 SLC39A8 SLC68A1 SLC6A2 SLC9B1 SLC9B2 SLX4 SMAD3 SMARCD1 SMPD2 SNRPC SNX7 SPNS1 SRCAP ST6GALNAC3 ST6GALNAC5 STK33 STRN4 STX1B SUFU SULT1A1 SULT1A2 SYPL2 SYT17 TAF11 TBCCD1 TCP11 TECTB TEX35 TFAP2B TFAP2D TLR4 TMEM160 TMEM17 TMEM18 TMEM245 TMEM9B TMOD2 TMOD3 TOMM40 TOP2B TP53 TRAP1 TRIM66 TRIM73 TRIM74 TSHR TTC39B TUFM UBAP1L UPK3B USP33 USP6 VKORC1 VPS35L VRK2 VTI1A WBP1L WDPCP WRAP53 ZBTB38 ZC3H4 ZCCHC8 ZDHHC6 ZFHX4 ZNF200 ZNF232 ZNF263 ZNF521 ZNF629 ZNF646 ZNF668 ZNF771 ZNF843 ZRANB2 ZZZ3
Column: 41467_2017_1261_MOESM7_ESM.xlsx-Supplementary_Data_4-Unnamed_1
Caption: to summary statistics of the most recent GWAS for body mass index (BMI; 236,231 individuals)**4**  Supplementary Data 4

Genes (391): AAGAB ABITRAM ACADM ACCSL ACP2 ACSM1 ACSM3 ACSM5 ACTR1A ADCY3 ADCY9 ADM AGBL2 AGBL4 AHSG AKIP1 ALG14 ALKAL2 AMPD3 ANKDD1B ANKK1 ANKRD31 ANKS1A APOC2 APOC4 AQP2 AQP5 ARL14EP ARL3 ARMC2 ARMC5 AS3MT ASCL3 ASIC1 ASTN1 ASXL2 ATP12A ATP1B3 ATP2A1 ATXN2L ATXN7L2 BANK1 BCKDK BCL11A BCL2L10 BCL6B BDH2 BDNF BEND5 BLTP3A BNC2 BORCS7 BRINP1 BRINP2 C15orf61 C1QBP C1QTNF4 CABLES1 CABYR CADM1 CADM2 CALHM2 CAPNS2 CCDC146 CCDC171 CCDC62 CCDC8 CCP110 CD164 CDX2 CEBPG CELA1 CELF1 CENPE CENPO CEP128 CEP15 CEP57L1 CER1 CERT1 CES1 CES5A CFAP119 CFAP20DC CHD9 CIB4 CLEC19A CLN3 CLPTM1 CNNM2 CNOT6L CNTLN COX6A2 CPS1 CREBBP CRYGS CSTPP1 CTNNAL1 CYB561D1 CYP17A1 CYP19A1 DAPP1 DDIT4L DHX33 DIS3L DMRTA2 DMXL2 DNAJB11 DNAJB4 DNAJC27 DNASE1 DPYD DTX2 EFR3B EIF3C EIF3CL ELAVL4 ELP1 EMCN ENDOV EPS8L3 ERBB4 ERCC1 ETV5 EXT2 FAIM2 FAM180B FAM20B FAM47E-STBD1 FBRS FEM1B FETUB FHIT FKRP FNBP4 FNDC3A FOSB FOXG1 FOXO3 FSHB FTO FUBP1 GABRG1 GBE1 GCNT4 GDE1 GFM2 GIPC2 GIPR GLDN GLYATL3 GNAO1 GNB5 GP2 GPR12 GPRC5B GRM4 GRP GSTM1 GSTM2 GSTM3 GTF3A HEXB HHIP HIP1 HSD17B12 HSD17B14 HSD3B7 IFI44 IFI44L IFT38 IL17A IL27 ILRUN INA IP6K3 IPO9 IQCH IQCK IQGAP2 IRX3 IRX5 IRX6 ITGAM ITSN2 KAT8 KBTBD4 KCNA4 KCNK3 KCTD15 KIF18A KNOP1 KNTC1 LANCL1 LAT LIN7C LMOD1 LMX1B LNX2 LPA LPCAT2 LRP1B LRP4 LRRC3B LYSMD2 MADD MAP2K5 MAPK6 MC4R MDH1 MEFV METTL15 MFSD2B MICAL1 MIGA1 MIS12 MMP2 MPPED2 MT1B MT1F MT1G MT1H MT1X MTCH2 MTIF3 MYBPC3 NAA60 NAAA NAV1 NCOA1 NDUFS3 NEGR1 NFATC2IP NFXL1 NGLY1 NIPAL1 NLRP1 NPAS1 NPC1 NPIPB6 NPIPB7 NPIPB8 NPTX1 NRIP3 NSA2 NT5C2 NUDT3 NUP160 NUP88 NUPR1 OGA OR2C1 OXSM PACRG PACSIN1 PAPOLG PAPPA2 PDCD7 PDILT PHKG2 PHLDA3 PKHD1 PLPPR5 POC5 POLK POLR1D POM121C POMC POMZP3 PPIL6 PPM1N PPP1R15B PRKN PRR14 PRSS53 PSMC3 PTBP2 PTGFR PTPMT1 PTRHD1 QKI RABEP1 RAPSN RARB RBL2 RCC1L REV3L RIC3 RMC1 RNF40 RNPEP RPAIN RPEL1 RPGRIP1L RPL21 RPL27A RPTOR RSRC2 RTN2 SAE1 SBK1 SCG3 SCIMP SCUBE3 SECISBP2L SESN1 SFXN2 SGF29 SH2B1 SH3GL2 SHISA4 SKOR1 SLC16A11 SLC16A13 SLC35D4 SLC39A13 SLC39A8 SLC68A1 SLC6A2 SLC9B1 SLC9B2 SLX4 SMAD3 SMARCD1 SMPD2 SNRPC SNX7 SPNS1 SRCAP ST6GALNAC3 ST6GALNAC5 STBD1 STK33 STRN4 STX1B SUFU SULT1A1 SULT1A2 SYPL2 SYT17 TAF11 TBCCD1 TCP11 TECTB TEX35 TFAP2B TFAP2D TLR4 TMEM160 TMEM17 TMEM18 TMEM245 TMEM9B TMOD2 TMOD3 TOMM40 TOP2B TP53 TRAP1 TRIM66 TRIM73 TRIM74 TSHR TTC39B TUFM UBAP1L USP33 USP6 VKORC1 VPS35L VRK2 VTI1A WBP1L WDPCP WRAP53 ZBTB38 ZC3H4 ZCCHC8 ZDHHC6 ZFHX4 ZNF200 ZNF232 ZNF263 ZNF521 ZNF629 ZNF646 ZNF668 ZNF771 ZNF843 ZRANB2 ZZZ3
Column: 41467_2017_1261_MOESM7_ESM.xlsx-Supplementary_Data_4-Unnamed_3
Caption: to summary statistics of the most recent GWAS for body mass index (BMI; 236,231 individuals)**4**  Supplementary Data 4

Paper: PMC5705698
